Paper: PMC12799463
Source: Rummagene, which extracts columns of genes from supplementary tables. Genes are given as human symbols even where the study used another organism, and not in the table's order.

Column: mmc1.pdf-3-Ligand_gene
Genes (19): APOA1, CXCL13, GDF11, FLT3LG, CXCL12, CDH2, F2, DCN, DDC, CD5L, FGF5, DPEP2, FGF2, GAL, CORT, B2M, DMP1, ANGPTL1, CCL17

Column: mmc1.pdf-3-Receptor
Genes (23): CUBN, FGFR1, SSTR5, CCR4, F2R, HTR1B, F2RL3, KIR2DL1, THBD, FLT3, CXCR3, CD5, MET, GALR3, TGFBR1, FCER2, ITGB1, DRD4, CYSLTR1, SDC4, ABCA1, CCR8, ITGAV

Column: mmc1.pdf-4-Ligand_gene_symbol
Genes (19): NGF, GNAS, JAM2, HLA-C, INHBC, PF4, NRG4, MMP7, GLS2, IL19, NTNG2, HLA-B, PENK, GNAI2, GGT1, LTA, IL12B, MICB, L1CAM

Column: mmc1.pdf-4-Receptor_gene_symbol
Genes (27): ACVR2A, CACHD1, GRIN2A, LDLR, CYSLTR2, KLRK1, IL12RB2, ERBB4, KIR2DL3, GLP1R, ITGA5, F11R, EDNRA, MAGED1, KIR2DS4, OPRM1, IL20RB, F2R, ERBB2, KIR2DL1, CXCR3, OGFR, HCST, GRM5, CAV1, SDC2, LRRC4C

Column: mmc1.pdf-5-Ligand_gene_symbol
Genes (21): SLC6A12, PF4V1, PF4, SLC18A1, RSPO3, WNT10A, VTN, SLC5A7, RSPO1, SLC6A2, TGFB1, SLC1A7, RIMS2, PNOC, TNN, WNT16, SLC1A2, WNT1, TGFB3, SLC10A4, TPH1

Column: mmc1.pdf-5-Receptor_gene_symbol
Genes (24): GRM1, SDC4, FZD1, THBD, GABRA3, GRM5, LRP6, TGFBR1, CAV1, DRD4, CXCR3, CHRM2, OPRL1, ABCA1, CD109, FZD4, CXCR4, ENG, ITGA3, CHRM1, FZD10, FZD2, HTR1B, ADRA1D
